Paper: PMC11077417
Source: Rummagene, which extracts columns of genes from supplementary tables. Genes are given as human symbols even where the study used another organism, and not in the table's order.

Column: NIHMS1980905-supplement-2.xlsx-SuppTable10_CNA-RNA-corre-Symbol
Genes (148): SALL4 DDX27 ZHX3 SPATA2 NINL R3HDML YWHAB DNTTIP1 PREX1 B4GALT5 RAB22A CD40 PLCG1 NPEPL1 CHD6 CTSA ZMYND8 PCIF1 SLC35H1 TTPAL VAPB SYS1 PTPRT PARD6B TP53TG5 APCDD1L BCAS1 ZFP64 TTI1 ARFGEF2 SLC2A10 BCAS4 UQCC1 PEDS1 OCSTAMP SERINC3 DPM1 CEBPB TP53RK WFDC5 NCOA3 PLTP SRSF6 RAE1 SPATA25 RBPJL TNNC2 WFDC3 ZNFX1 GNAS BLCAP EMILIN3 MATN4 NFATC2 CD93 SNAI1 UBE2C LPIN3 SNX21 TOP1 CDH22 ZNF334 RIPOR3 WFDC12 ACOT8 PYGB STK4 ATP9A CST7 CTNNBL1 APMAP ZSWIM3 ERGIC3 GZF1 RNF114 CCN5 ZNF217 VSTM2L MAFB PTPN1 PMEPA1 PPP1R16B KCNB1 CEP250 NCOA5 PKIG PTGIS SLC9A8 LBP NNAT VSX1 RBM38 SLC32A1 RPRD1B TGM2 ADIG ELMO2 SPO11 ACSS1 PEDS1-UBE2V1 ENTPD6 BMP7 GINS1 CTCFL SULF2 ZBP1 ZNF335 ZSWIM1 KCNK15 SLC12A5 SLC13A3 EYA2 DHX35 STAU1 KCNS1 NXT1 ADA CSE1L UBE2V1 BPI RIMS4 SACK1D STX16 KIAA1755 SLC24A3 MOCS3 WFDC2 GDF5 CIMIP1 C20orf173 NEURL2 TOMM34 MMP9 PABPC1L RALGAPB PIGT SLPI HNF4A ACTR5 DBNDD2 ARHGAP40 PCK1 ADNP KCNG1 SDC4 ANKRD60 ABHD12 CDH4

Column: NIHMS1980905-supplement-7.xlsx-Supplementary_2A_SeqSig_Results-Gene
Genes (42): MAP3K5 ATM PLD4 PDZD2 FAT1 PKHD1 TET1 BRCA2 HSPG2 SYNE2 RADIL BLTP1 GLI3 HMCN1 APOB MET FRAS1 USH2A AHNAK2 PRR12 CUL9 CDH23 TMEM259 PIK3CA SPEN NEURL4 EPHA1 CUBN NRAS ATR TRIOBP ANK3 NOTCH1 DNAH9 XIRP2 TP53 SYNE1 DNAH8 LRP1 BRAF LAMA5 BRCA1

Column: NIHMS1980905-supplement-9.xlsx-SuppTable4A_Recurrent_Germline-Gene; NIHMS1980905-supplement-9.xlsx-SuppTable4b_Germline_Data-Gene
Genes (23): FANCF BRCA2 WRN NOP10 NF1 JMJD1C FANCM TSHR SMARCA4 FANCL DIS3L2 ATM POT1 FANCI POLD1 PMS2 DOCK8 KIT SERPINA1 MET RECQL4 RET NHP2

Column: NIHMS1980905-supplement-10.xlsx-Supplementary_Table_6b-Unnamed_1
Genes (79): PAICS ARF1 LCN2 ARHGAP29 GHITM MKRN1 FAT1 ITGB1 WNK1 FN1 UGCG PDIA4 LARS1 PHLDA1 WDR76 FGFR1 EZR ANXA5 UBR5 LMTK1 MMP1 EP400 EXOSC10 VHL SLC25A3 ATRX CSE1L CCT5 BASP1 TMED2 HNRNPAB ACTB NUCLEOLIN BRK1 RBM3 DCBLD2 TENT4A CDK6 CCT3 ZC3H12A YWHAB EIF4G1 KPNB1 ARFGEF2 TOMM34 POLR2B MMP3 MYH9 F3 YWHAZ RORA MET LARP1 HSP90AA1 PSMC3 CDKN2A NAA20 ASAP1 COL1A1 FKBP1A LAMP2 BCAT1 FAU NCOR1 NSD3 TPR THUMPD3 CPA4 PBRM1 CD44 MED12 NAP1L1 SCG2 VAPB HNRNPA2B1 ZFR RTN4 SPEN NCOR2

Column: NIHMS1980905-supplement-10.xlsx-Supplementary_Table_6b-Unnamed_4
Genes (86): MGA PMEPA1 HCFC1 SLC7A8 MAPK9 TRIO TPM1 CTNNA1 MAGT1 NAMPT YWHAB TGOLN2 HIP1 ARL4C PBRM1 COL1A1 PEA15 KLF6 RHOBTB3 TMEM123 PUM3 PSMC3 KDR PTGES3 CLIP1 IFRD1 CD59 CSDE1 NIBAN1 VKORC1L1 NCOR1 PLXNA1 FAM234A AAR2 MMP3 EIF3D RACK1 EP400 PGK1 TMSB4X GNAS SET TMSB10 NSD3 SRP9 DCBLD2 DDAH1 SFRP1 HSP90AB1 HNRNPA2B1 RPL11 FSTL1 ATP2C1 MMP1 HSPH1 ENPP2 STARD7 ASPH MACF1 KRT17 CD44 IRF2BPL PRPF4 NUCLEOLIN MTOR CALR NCOR2 PAICS ERC1 LMTK1 FN1 LPP PABPC1 RIF1 CAMK2N1 LDHB ACTB MYH9 RAB5B SGSM2 BIRC6 CLPTM1 EIF2S2 VHL NOTCH2 BRAF

Column: NIHMS1980905-supplement-10.xlsx-Supplementary_Table_6c-5prime_Symbol
Genes (620): NCAPG2 RPL32 MCM2 STT3B AP3M2 GTF3A TTC3 HNRNPA1 WDR1 CYTH1 MAN1A1 ADORA2B GPATCH8 TASOR2 CDCP1 PTPN14 LIMCH1 PCTP RAC1 USP14 PAAF1 FAU FHIP2B FHOD3 TPM1 PPP3CA JPT1 PGK1 TM4SF1 ANXA5 INHBA SOCS4 DHX36 MAGIX CDK6 PKM ZFR ACTB IDE CD44 CTCF TUBD1 CTNNB1 NDUFA2 SERTAD2 MTMR12 LAMC2 FEM1C BZW2 MAFG ACTR3 SEC31A P2RY6 YWHAQ ILF3 MFSD11 TM9SF2 PSME4 ZNF836 KIRREL1 TRMT11 RNF217 CDH13 TMX4 FAT1 LCN2 RPL28 HDAC1 ACTN1 CTNNAL1 ANKRD28 RBM6 RAD18 FLNA SUMO3 RAB9A ABCF2 PEX3 GMFB TMSB10 CXCL8 PGD MINDY3 EIF3K BRK1 NAA20 VAMP3 ZC3H14 BAZ1A CLTC APP MCM4 AHNAK UBE2Z DDB1 TMEM123 TRB BSG PABPC1 PKN3 LASP1 RPS16 KRT8 TGFBI CPA4 AARS2 RBM39 NEDD4L VHL CLDN11 RBM42 CTSB SHPRH PNPLA8 SLTM PIK3C2A KIAA0586 SNRPB URB1 UBXN7 EPRS1 CD4 H2AC4 QKI H2AC6 RORA MIA3 LIMD1 GNG5 CIBAR1 TIMP2 GRAMD1A ATP13A3 ECE1 ITGA3 SCFD2 COL4A1 MMP14 CALR MTDH TG TBL1XR1 TPR CMC2 CUL5 MT2A MSL2 IL1B SFRP1 IFI16 BCAT1 KRT7 CHRDL1 POMGNT1 GBP3 MCC XPR1 GDI2 HNRNPH1 NTN4 TMEM50B PSMB2 HDAC8 CDC42BPB KCTD2 ATP6AP1 IRAK1 LARP1 ACTR2 FKBP14 RNF115 IGFBP3 INO80 S100A6 VIM TRIP6 PUM3 RBM3 USP22 INSR MTAP EP400 ATRX TFCP2 LDHB EEF1D SLC38A10 PLEC DPH2 CNBP POLR2B TRA THUMPD3 THBD LARS1 SPIDR POC1B F11R MMP24OS IPO7 ATL3 COL1A1 HECA MAGT1 PINX1 FSTL1 MYLK UAP1 NUB1 MET ARHGAP29 PRPF40A TMED3 FTH1 SECISBP2L DDOST NUCLEOLIN CTTN CMPK1 PODXL2 FOXRED2 NDUFA6 NDFIP2 DIP2C RNF6 EEF2 RRM2 DYNC1H1 ARB2A LARGE1 JUN TMPO STC2 DCPS RPS12 ARID4B ENO1 GNA12 RDH13 ZFYVE19 WDR37 HNRNPA2B1 GNG12 KPNB1 ANAPC4 MYH9 SNRNP40 FAM120A LITAF CLPP TRAM1 F3 KIAA0232 RPS6 MMP3 DLG1 IL6ST CAVIN1 CWF19L1 ELK3 TPM4 SLC25A3 TBC1D5 AIMP2 HSPA5 CSDE1 ABL2 YIPF5 ARMC9 ESYT2 CA5A STK11 RPL7L1 H1-0 NSD3 CREB3L2 LMBR1 NAA38 ATP5PF PLCB4 MSANTD2 B2M SLC33A2 SZRD1 KLF6 ZC3H12A CCDC51 ZZZ3 RPS9 ZNF823 ALDH1A3 ANXA1 RTN4 ATP2A2 AKAP8L HMGA1 RNF121 PALM2AKAP2 RND3 NRL PRKDC HERC4 FGFR2 TUBB4B SLC25A43 MSN UGDH NAP1L1 CCDC125 HYCC2 PACSIN2 HSPA8 PDCD1LG2 PRRC2C NEDD4 RPL35 COPS2 ANLN COL4A2 SPEN YWHAZ PPHLN1 ABCA1 DDX21 SEC63 ITGB1 GTF3C5 SPARC COL1A2 METTL17 CEP120 LHX6 NCSTN DKK1 TTBK2 ITGA6 HNRNPAB CNOT6 PRC1 LDHA SLC3A2 ZNF16 LTA4H CENPF ARHGEF18 STIP1 PCDHB16 MAPKBP1 GRB2 NUDT5 FGFR1 ANAPC7 CFL1 SOD2 RACK1 DVL3 PLK2 PCDHB13 MLEC SFPQ ATIC NCOR2 EXOSC10 PLOD2 STX7 KDM3B PRKAR1A MAGEC3 CDKN2A ARF1 YWHAG ANKHD1-EIF4EBP3 MECP2 CRIM1 EIF3I RPS8 MIA MLLT6 ATF7 PIGX SMURF2 ACTG1 EIF3M AARS1 KDSR RASSF8 CD276 NECAP1 CANX NCEH1 PLA2G12A WWOX MMP2 TGFB2 TIMP3 PIBF1 PDZD8 LMTK1 AP3D1 DAZAP1 EXOC1 TMBIM6 TYW2 CSE1L HSPA9 IGFBP5 DHX40 YWHAE ARPP19 MOB1A DSCC1 TNC MARK3 TGM2 GANAB C1GALT1 IRF2BPL PLAA THBS1 TXNRD1 IGF2R DCTN5 RPS14 SELPLG NIBAN1 EMC10 MAP4K3 FN1 DENR MED13L CAP1 COQ9 UGCG TGOLN2 PHLDA1 NQO1 CANT1 PARD3 P4HA2 ARL8B ARF6 ABHD12 ATP5MG COMMD1 UNC13B UBR5 TMED7 RERE YWHAB AP1M2 TTN SLK GAPDH SCRN1 SMIM3 SIGLEC15 HAT1 RHOA TYW3 NF1 CLIC4 GALNT18 RAB7A MDM4 SYS1 PSMC3 MAGEC2 P4HB CCT3 AKAP12 VKORC1 SLC39A14 PPIA WDR76 SETD7 S100A10 LTBP2 TMED2 SUMO1 MTCL2 RPL8 GOLT1B LIFR NT5E FBN1 ASAP1 TNIP1 SREK1 SNTB2 ZNF593 EFEMP1 NOTCH2 DCBLD2 PRKCA GHITM EIF4A3 PDIA4 GALNT2 SRPRB CAMK2N1 TUBGCP2 TNPO3 PTGES2 PRR11 DNAJA3 EEF1A1 VAPB PDCD4 TENT4A ZKSCAN8 NFAT5 ANXA2 ELOVL1 ARFGEF2 PPP1R15A BUD23 PEG10 CREB1 CLP1 SCG2 CXCL5 TBCEL MED12 MAP1B SH2D5 RPL35A JMJD6 MAT2A GLMP KIF1C CAPN15 PTTG1IP PPP4R3B EIF4G2 APLP2 MAP4K4 MTPN GCLM RPS6KB1 POLR2A PBRM1 LAPTM4B CSRP1 HNRNPF PRSS23 WNK1 S100A16 DCAF7 TOMM40 NFKBIZ ATP1A1 ASNSD1 SERPINB2 PFN1 MFSD12 WBP2NL TRIM44 FAM222B STING1 CCND1 LAMP2 TTL PAICS VCL DHPS SERPINE1 ARHGAP10 PLAT MMP1 CALU PTPRA BASP1 TOMM34 HMGA2 OSBPL2 TAGLN2 ATP2B1 LRRC59 MKRN1 CCT2 LPXN CKAP2L CRELD1 FKBP1A NCOR1 HSP90AA1 RPS11 LAMB1 KBTBD2 IL6 SERINC3 PCNX1 COL6A3 ASPH CCT5 ADD1 XPO6 TXN KLF7 IPO11 TFPI2 SEC23A LUC7L3 ERO1A MYO9B PTBP1 EIF4G1 ZBTB35 MRPS9 ACTN4 FOSL2 CAPNS1 MACROH2A1 CA9 ISY1 EZR PSMB1 PCMTD1 DNAJC10 VCP

Column: NIHMS1980905-supplement-10.xlsx-Supplementary_Table_6c-3prime_Symbol
Genes (671): TMSB4X BRAF CHMP1A RNF14 IMPDH2 FTL MCM4 IRF2BPL CABIN1 ARHGEF17 CACTIN CDCP1 PAX8 ABCC9 SSTR3 PPIG TAF2 CAP1 SEC11A SERPINE1 PTPN11 ABCC3 ITGB3 OGT GINS4 VHL KIF17 QKI RALA KIFC3 NCR2 COL6A3 RAB5B MIF DDB1 ACO1 PFN1 TEPSIN CAVIN1 KLF10 ITGB1 TUBA1B PTGES3 VKORC1L1 PHGDH SSR3 KPNB1 MAP4 SLC3A2 NSUN2 KRT7 APLP2 FAM120B SORCS2 RAN RFPL2 PKM CYP1B1 EIF4G2 GADD45A ITPRID2 IL3RA OAZ2 RRBP1 WBP2 TDRD10 SNTG1 CALR LRRC14 TWSG1 RHOBTB3 NRAS BUB3 HSPH1 CYCS WBP2NL SERINC3 SDCBP CLEC4A GNG12 TUBB SLC7A5 UQCRC1 BST2 S100A6 MPHOSPH8 TMEM245 FUS LARP1 STK31 SNX22 CLPTM1 EDEM3 MAP1B SLC4A7 ZBTB35 CAMK2N1 MYOF GAPDH MMP3 PMEPA1 DBT ATP2C1 PPP2R5E SLC38A2 CD46 COPA GBE1 VAT1 NALF1 MPRIP KYAT3 BAIAP2 CDC37L1 ACTB IRGM PTBP1 PFKFB4 CCND1 CEL ASAP1 RPL5 WDR83OS SFPQ ITGA8 VSIG1 SLC66A1 TRABD IRF3 HK1 ESAM SRR OAS2 SON HOXB3 HMOX2 ITGAV PXDN TGM2 CSNK1A1 HMGA2 ATR SPARC ZNF770 HNRNPD GYS2 MLXIP ACTR2 SHC4 FGFR2 IL1R2 APOE PRELID3B MAGEC3 PABIR2 GPRC5A OXTR CRIM1 TXN2 NCMAP FLII SFRP1 FAM234A ICE2 NUP98 PITRM1 DDX6 TFPI2 MYL12A ERRFI1 DHX9 ZDBF2 IGK ANAPC7 CXCL5 SOD2 PARP16 GOSR2 MOCOS IL1B AP2M1 VAT1L CNIH1 PIGT TPM1 ITGA3 ADARB2 CD109 DDX18 ZBTB38 CDKN2D EPB41L2 RAPGEF2 VPS4A MT2A TBL1XR1 MGA ARL6IP1 CD14 GLO1 AKR1B1 RPL11 SF3A3 CNBP PRSS53 TMSB10 USP22 XPO1 XIAP MAGEC2 APP DESI2 NIBAN1 AAR2 TCF25 CAB39 ENO1 ZNF582 ANKRD61 CAPN2 ANKAR TGM7 FMNL2 RPL37 RPLP1 SMURF2 SRSF1 SLC1A5 CLIP1 CRY2 KCNJ4 SNRPB PTPN14 ESYT2 SERPINB2 CD93 ALG11 MXRA7 AZIN1 PARD3 MDM4 APMAP VMP1 TGOLN2 ODF2 E2F7 KDR COG5 CCDC28B EIF3I CNTN4 TMEM33 ATP6V0E1 NUCLEOLIN SLC25A5 PCGF2 ARL8B LDHB IPO5 SMG8 HS2ST1 VMA21 CCDC62 ATP2B4 ELOF1 CHURC1-FNTB RYR1 S100PBP OFD1 PBRM1 PCBP2 ECE1 ATP8A1 TECTA DBF4B PGK1 ZDHHC5 CBX3 LPP CTBP1 SLC7A8 TPD52L1 MMP14 CXCL8 MINPP1 CTSA PUM3 F8 ATRN CALU DHCR24 ZHX3 SOX13 FYN KRT8 ACTG1 COPB1 ATP5F1A SRRM4 MARK3 PCYT2 RPLP2 MAP2K5 SGSM2 LDHA SRBD1 ANXA5 FERMT3 HNRNPA2B1 RBM34 TES PPP3CC TMEM119 TIMP2 EIF3A CD63 LPCAT2 SET TM9SF3 ANKRD28 GOLM2 VPS13D EIF5 CASP6 HCFC1 AHCY SSPN YAP1 EXT2 MAPK9 ANKIB1 FAM168A DNTTIP2 NSD3 NDUFS1 YIPF5 ATIC VIM LIN7C TMEM248 SCRN1 KSR1 GATAD2A FLNC NCAPD2 GGPS1 UBE2H HMGA1 HSP90AA1 PSMD1 ARL4C JUN ASPH H2BC5 PAK2 PHLDA3 TRIO PCDHB8 ALDH1A3 TUBB4B ENPP2 PALM2AKAP2 GPR75 HORMAD1 PBX3 NRP2 NACA PFDN2 SLC48A1 GSTO1 TRA CCT2 PREX1 ZNF24 HP1BP3 FAM111A RBFOX3 ADAM8 AHNAK EFHD2 TAPBP STARD7 IER3IP1 KDM1A PSMC2 NAA25 API5 STC2 MAGT1 HIP1 KLF6 EIF3G WNT5A SH3KBP1 KLF5 PCOLCE GLG1 WFDC2 B3GNT2 BIRC6 HNRNPH2 PEA15 BACH2 PRPF4 H2AC25 XPO7 KRT17 PABPC1 CMPK1 TRAPPC6B CD44 PHF20L1 PINLYP CSDE1 SMC1A UBE2N ZFR INSIG1 NAPRT RPS14 CDK19 UCHL1 ERC1 UNC119B PDHX PJA2 CYP24A1 EIF3D HSP90AB1 TBC1D14 AARS2 ANXA1 POSTN GNAS SAMHD1 PROCA1 DUSP6 BRD4 YWHAG PCCA CTSB UBA1 P3H3 SSRP1 ODC1 PPP1R12A GPR75-ASB3 DDX5 HSBP1 FKBP1A USP33 CDAN1 PAICS ATP6V0B VPS37D DCP2 MINAR1 SRP9 MYL6 CITED1 CCT5 TMEM123 TPT1 PPIF MGST1 PLAU PHYKPL GREM1 ST3GAL4 RPS20 MORF4L1 IRAK1 COASY PLK2 NCKAP1 EDEM1 RIF1 MACF1 FLNA FAM20C MMP1 STAT1 NFIC HNRNPU EIF2S2 SRSF9 CTNNA1 HEXB IER3 RLIM SCN1B BTF3 FTH1 MMP2 CALM2 DAD1 PLP2 TMPO CCT4 CXCL1 TRIB1 CCN2 MSRB2 EP400 ACAT1 TSC22D1 MTOR EEF2 FN1 NCOA7 VPS13C CSE1L HNRNPA1 SLC11A2 TICAM2 TMX4 ALKBH7 LRTOMT MTR PARVB SMARCA5 DRAP1 UBE3C LMTK1 THBS1 NHLH1 LAMC2 BZW1 FSTL1 ATRIP PLEKHA2 IQSEC1 G0S2 PLXNA1 DDR2 NAA50 ZNF616 PRKDC RPL8 UBXN4 IGFBP7 KDSR COX18 NAMPT CDK6 HNRNPAB HBE1 CTNNA3 DCBLD2 CLDN1 NDUFB2 FKBP10 ADAM9 CANX SEL1L SLC25A6 TCERG1 HACL1 SMAD6 TTN MATN2 VAC14 MED12 RPL7L1 FTSJ3 TMX3 RPS6KB1 EIF3B SRPX NCOR1 GOLGA4 GART CD59 SPHK1 GDI2 TNPO1 F3 CFL1 PIF1 HSPA9 MME NOTCH2 SRRT JAZF1 MGAT5 ZNF146 NTN4 TPM4 MIS18A EGLN2 MRPL27 LARS2 SMC4 TTC19 NDUFA8 HNRNPM ARHGAP44 SS18L1 G3BP1 LOX GTPBP4 TADA3 CSRP1 SYNCRIP NT5C CCN1 DDX52 TFRC IDS APELA PAFAH1B1 FOXE1 CLDN11 TGFBR1 SPOCK1 ACTN4 NCOR2 RNF139 PTRH2 INHBA SCN2A DDAH1 ZNF143 PTPRF OSBPL9 LRRC37A3 MICAL2 ZFR2 COL1A1 CDV3 STAT3 RAD23A SLC9D1 RAB3B CA5A NFKBIB PLTP ALDOA RACK1 NPLOC4 DPP4 RUVBL1 FBN1 HMGXB3 TRB ATP5F1B CNKSR1 USP34 RBM12 TINAGL1 SKP1 KMT2A ZNFX1 BATF FBXO30 UACA PSMC3 FADS1 ARHGAP11B YWHAB RPL27A MYH9 KAT6A PHLDA1 YWHAQ PLEKHB2 RPTOR MOB3B PANK3 IFRD1 CLTC

Column: NIHMS1980905-supplement-10.xlsx-Supplementary_Table_6c-5prime_GeneID
Genes (623): ZC3H14 IFI16 THBD PLA2G12A TPM1 UGCG ATP5MG MSL2 LITAF ANXA2 NTN4 LHX6 MECP2 AP1M2 CAP1 NF1 PACSIN2 WWOX JMJD6 MAGEC2 COL4A1 CMC2 MYLK P2RY6 SERINC3 ATRX SPARC CLIC4 ERO1A RPS8 LASP1 TMX4 DCPS MAT2A SREK1 POLR2B ARPP19 SCG2 NCAPG2 PLCB4 LUC7L3 ANKRD28 LARS1 RPS12 CKAP2L OSBPL2 MYH9 RAC1 CWF19L1 MKRN1 GRB2 GANAB ZBTB35 ZNF593 YWHAZ ZNF823 RASSF8 IL1B TRMT11 IL6 DPH2 CLTC YWHAQ P4HA2 SNRPB PRR11 THBS1 NAA20 ISY1 IPO7 H1-0 SFRP1 TNIP1 AHNAK COL1A1 THUMPD3 HNRNPAB LAPTM4B LAMC2 NECAP1 FSTL1 TMED7 ACTN4 ARL8B CTCF GHITM IRF2BPL AARS1 JUN TTBK2 PKN3 MIA3 PCDHB16 SMIM3 MYO9B TENT4A F11R ZC3H12A LAMB1 ACTR3 CCT3 GALNT18 BASP1 ZFYVE19 CTTN PLAT SEPTIN2 EIF3K PFN1 CAPNS1 XPR1 PIK3C2A MED12 SLC38A10 PDCD4 STT3B RAD18 DHX40 NCOR1 CUL5 DCAF7 CSRP1 CAMK2N1 TPM4 LDHA DHX36 SEC23A SFPQ COL4A2 H2AC4 AARS2 HNRNPA2B1 ZZZ3 DAZAP1 CD44 ATP6AP1 NDUFA2 TUBB4B KRT7 MAPKBP1 ATP1A1 ATP2A2 PTPN14 HDAC8 ABHD12 PGK1 STK11 METTL17 SZRD1 SIGLEC15 TUBD1 MSANTD2 EIF3M DNAJA3 PRKCA SUMO1 WNK1 SEC31A RACK1 CCT2 C15orf61 PRC1 SLK RBM3 ARF6 EEF1D ITGB1 EEF1A1 MCM4 XPO6 PRSS23 NUDT5 LAMP2 SLTM TAGLN2 DYNC1H1 HYCC2 DNAJC10 MRNIP SERTAD2 KCTD2 CLP1 TOMM40 RBM6 GLMP SOCS4 USP14 ANLN TMEM50B CTNNAL1 BUD23 RNF115 GTF3C5 ARF1 ATP5PF EZR NFAT5 SCFD2 MAP4K4 FGFR2 RBM39 CNBP PCDHB13 USP22 MAP1B ASPH S100A10 ARHGAP10 CAPN15 AKAP8L KLF6 ANXA1 LMTK1 WDR1 MMP24OS NDFIP2 URB1 MTPN B2M KLF7 NUCLEOLIN ATP2B1 CANX NIBAN1 DDB1 DCBLD2 TMSB10 RAB9A RORA CPA4 SNTB2 POMGNT1 APLP2 KDM3B NDUFA6 SERPINE1 CRYBG1 CANT1 SELPLG PRPF40A LIMCH1 CDCP1 GPATCH8 INHBA NCOR2 PIGX MARK3 TBC1D5 PSMC3 INSR AKAP12 KDSR CYTH1 NAP1L1 NQO1 RND3 MAGT1 RPS9 APP MMP3 BCAT1 KIAA0586 PTPRA CTSB MYG1 LPXN TM9SF2 MTCL2 TMED2 PODXL2 UGDH YIPF5 FKBP1A ECE1 EXOSC10 ABCA1 IGFBP3 PUM3 STX7 HAT1 FKBP14 AP3M2 P4HB TGOLN2 FBN1 COPS2 MCM2 CDK6 EPRS1 EMC10 ATL3 TXNRD1 ESYT2 CD4 PTGES2 RRM2 TG LTA4H ZNF836 EP400 ILF3 DKK1 SPIDR UBXN7 RNF6 COQ9 TUBGCP2 HNRNPF CFL1 STING1 TASOR2 UBE2Z UNC13B EIF4G2 CDH13 ELK3 TMED3 TIMP2 SMURF2 PBRM1 ACTG1 PLK2 NSD3 PPIA FOSL2 ALDH1A3 PCTP MFSD12 IGF2R CTNNB1 PLOD2 CCDC125 CCND1 CALU PRKDC PHLDA1 BZW2 FEM1C RHOA ACTB NRL IGFBP5 YWHAG ANAPC4 VHL HSPA5 HSP90AA1 SLC39A14 CCT5 LDHB GRAMD1A ARID4B PGD MOB1A TIMP3 PNPLA8 SLC33A2 SHPRH NCEH1 FAU TMBIM6 CREB3L2 FAT1 TNPO3 PINX1 MET ADD1 FTH1 COMMD1 VAPB TRIM44 TNC HSPA9 TFPI2 MMP14 MIA AP3D1 IDE MLEC IRAK1 YWHAE TFCP2 PEG10 NUB1 S100A6 DLG1 GMFB FGFR1 ADORA2B PDCD1LG2 H2AC6 NOTCH2 RDH13 CMPK1 MDM4 CHRDL1 GAPDH MTAP CENPF FN1 CREB1 NT5E NAA38 ANKHD1-EIF4EBP3 MAP4K3 SUMO3 RPL8 ILRUN POC1B ELOVL1 CDKN2A LTBP2 DIP2C TXN SLC3A2 CAVIN1 PSMB1 PARD3 GNA12 RPL35A RNF217 ASNSD1 POLR2A MACROH2A1 RBM42 MMP1 PSME4 ACTR2 CALR TGFB2 MAGEC3 KIF1C FAM120A TTN COL6A3 VCP LARGE1 MT2A GCLM RNF121 RERE CRELD1 SETD7 VCL EIF3I MLLT6 FOXRED2 PSMB2 MTDH JPT1 PCNX1 PLAA ARHGAP29 CNOT6 PTTG1IP MCC ATIC HSPA8 HERC4 RTN4 ASAP1 FHIP2B BRK1 PRKAR1A RPL32 WBP2NL CEP120 PRRC2C PAAF1 COL1A2 SCRN1 TYW2 RPL28 UBR5 FAM222B PPP1R15A TM4SF1 ARMC9 KBTBD2 HMGA2 LMBR1 GNG12 DVL3 BSG PDIA4 PPP3CA AIRIM TYW3 QKI ABCF2 STC2 DHPS EEF2 TMPO KIAA0232 ENO1 GDI2 CCDC51 MFSD11 HNRNPA1 ARFGEF2 IPO11 TGM2 NEDD4L RPS6KB1 RPS11 SPEN PCMTD1 MAN1A1 KPNB1 PPP4R3B SECISBP2L TOMM34 RPL7L1 ABL2 RAB7A RPS6 GBP3 PTBP1 DENR VKORC1 CXCL5 LARP1 ZKSCAN8 ATP13A3 INO80 GOLT1B TBCEL MED13L ARHGEF18 SRPRB TPR CXCL8 FLNA CSE1L VAMP3 AIMP2 TTC3 RPS16 SNRNP40 CD276 ITGA3 PKM ZFR KIRREL1 LCN2 NCSTN CDC42BPB ANAPC7 DDX21 C1GALT1 MAGIX WDR76 CA9 YWHAB GTF3A EIF4G1 TGFBI WDR37 ANXA5 CLDN11 SLC25A3 HDAC1 RPS14 PIBF1 SH2D5 TBL1XR1 ATF7 UAP1 DSCC1 EXOC1 CA5A CIBAR1 MAFG ZNF16 F3 LIFR MINDY3 DCTN5 TTL SERPINB2 CSDE1 DDOST LRRC59 ACTN1 NFKBIZ PPHLN1 PDZD8 MTMR12 MMP2 TRAM1 GNG5 MRPS9 CRIM1 SEC63 STIP1 TMEM123 NEDD4 RPL35 CLPP PAICS HECA ITGA6 VIM EFEMP1 MSN S100A16 GALNT2 FHOD3 PABPC1 ARB2A PLEC PEX3 IL6ST KRT8 EIF4A3 LIMD1 TRIP6 SLC25A43 HNRNPH1 BAZ1A HMGA1 SYS1

Column: NIHMS1980905-supplement-10.xlsx-Supplementary_Table_6c-3prime_GeneID
Genes (673): RPL5 NFKBIB ITGAV SHC4 XPO7 PIGT EDEM3 EIF2S2 MGA ZHX3 IGFBP7 KRT17 SERINC3 CHURC1-FNTB MARK3 CTSA ODC1 CDC37L1 KIF17 GATAD2A SKP1 LDHB CACTIN ABCC3 DAD1 PLAU KDM1A PLEKHA2 ANAPC7 BRD4 ZNF770 SLC66A1 TBC1D14 PDHX FUS CAMK2N1 CCN2 NTN4 CAB39 PPIG SET APP IRF3 NAMPT LRRC37A3 FKBP10 SFRP1 TCERG1 TWSG1 MIS18A WFDC2 UACA STAT1 NCOR1 UBE2N ACTR2 LMTK1 ZNF582 MYH9 RNF139 ECE1 AAR2 RPL27A DHCR24 CBX3 TMX3 MTOR EXT2 MAPK9 DBF4B ELOF1 STC2 LRMDA PSMC3 MAP4 CYP1B1 LIN7C FAM20C RHOBTB3 FSTL1 B3GNT2 CALM2 KAT6A PKM SRSF9 STARD7 FMNL2 ST3GAL4 FADS1 IL1R2 PPIF ARL8B PTRH2 GDI2 CRIM1 MMP3 TPM1 PEA15 CMPK1 IRF2BPL VPS37D YWHAQ ZFR2 ANKAR CCDC62 CALR TMSB10 PRKDC HP1BP3 TMEM245 NDUFS1 SLC48A1 BATF ZNF24 KRT8 TPD52L1 FLNA SEL1L ATP5F1A CNKSR1 WNT5A MAGT1 ACAT1 ANXA1 ARL6IP1 VHL FAM111A TAPBP PHYKPL CALU PIF1 MOCOS TAF2 BIRC6 UNC119B UBXN4 SMG8 HSPA9 AHCY ANXA5 ITPRID2 TMEM119 MPHOSPH8 PTBP1 ATP5F1B IRAK1 COX18 PFKFB4 XPO1 HNRNPAB BACH2 PHLDA1 ATIC F8 KCNJ4 GNAS EIF4G2 SLC4A7 ENO1 PSMD1 IRGM FTH1 MAP1B PUM3 MORF4L1 HACL1 EP400 CDV3 SLC25A6 IPO5 TMEM33 CTNNA3 PTPN14 HSBP1 CEL MT2A CLIP1 ITGA3 SMURF2 ADARB2 TRIB1 ODF2 ALDOA ACO1 CAPN2 MXRA7 RPS14 PRELID3B NALF1 DBT SNTG1 UBE2H RFPL2 PAFAH1B1 HNRNPM ADAM8 MINAR1 NAA50 CSNK1A1 RAN CNIH1 EEF2 SLC7A8 CLDN1 SRBD1 JAZF1 SORCS2 APMAP RAPGEF2 FN1 CHMP1A PCBP2 PARP16 G0S2 DUSP6 CD44 MTR NCOA7 RPS6KB1 DPP4 PAK2 DDX18 SRR RLIM SCN2A NCR2 FAM168A ITGB3 PPP3CC OSBPL9 TFPI2 BUB3 IQSEC1 SRP9 TUBB EPOP GBE1 DDX5 ENPP2 CCT4 ACTN4 DDX6 CLPTM1 CHLSN CASP6 GLG1 TICAM2 SCRN1 TMPO MED12 CDK19 CYCS GAPDH DESI2 RPL7L1 PLK2 GART SLC7A5 SPOCK1 ANKRD61 ANKIB1 RPTOR CAP1 STK31 TSC22D1 HMGA1 OFD1 ERC1 LDHA GYS2 COG5 TM9SF3 TADA3 DNTTIP2 SNRPB MAP2K5 SNX22 CD63 CSRP1 TMEM123 GSTO1 YIPF5 TPM4 ICE2 MMP14 WBP2NL DDX52 PHLDA3 NCMAP CLDN11 UBE3C TES HMGXB3 EFHD2 TUBB4B CYP24A1 ZFR KLF10 PANK3 CXCL1 PMEPA1 OXTR HSP90AB1 LOX RBM12 SEC11A SMC4 EIF3A HNRNPD ITGA8 MINPP1 VKORC1L1 AZIN1 LAMC2 PSMC2 RPLP1 ZBTB38 NIBAN1 COL6A3 IL1B DCBLD2 IFRD1 FLII NCKAP1 CXCL5 HIP1 C22orf39 TPT1 SLC11A2 PFDN2 ITGB1 ARHGEF17 IL3RA HBE1 ATP8A1 ATRIP GREM1 CCN1 APELA PCYT2 BZW1 DRAP1 CD59 TFRC WBP2 HMGA2 GADD45A ATRN OGT PLXNA1 NDUFB2 CDK6 CITED1 SLC25A5 H2AC25 AKR1B1 FBXO30 RAD23A HSP90AA1 CDAN1 PABIR2 PXDN PHGDH ZNFX1 SON PFN1 SPHK1 RUVBL1 USP34 VAC14 PRSS53 LTAP1 CAVIN1 SERPINB2 RPL11 CD109 CTSB ASPH SSTR3 PCCA VIM PREX1 INHBA RPS20 RPLP2 CD93 POSTN HEXB YWHAG RBM34 LRRC51 G3BP1 MICAL2 FAM120B ANKRD28 RALA ARHGAP44 SS18L1 SRPX CSDE1 ESYT2 TUBA1B S100PBP SRRM4 PLTP F3 P3H3 KMT2A YWHAB GOLM2 CNBP MPRIP GINS4 DDAH1 PLEKHB2 ZDHHC5 NCOR2 PTGES3 FTL KLF5 ATP2C1 NUCLEOLIN MMP1 KDSR MOB3B RBFOX3 PLP2 SSR3 ACTG1 APLP2 RAB5B ATP2B4 CTNNA1 MACF1 PAICS HK1 TBL1XR1 ARL4C CLTC PCOLCE TMX4 ADAM9 SH3KBP1 CCN3 PRPF4 SLC1A5 E2F7 ZNF616 CDKN2D KRT7 HS2ST1 ZBTB35 MYOF CXCL8 AP2M1 TGM7 PINLYP GPRC5A WDR83OS MCM4 GLO1 SLC9D1 CD46 COASY NDUFA8 FKBP1A SMARCA5 VAT1L RRBP1 RYR1 PCDHB8 XIAP UCHL1 NHLH1 ZNF146 TTN ZNF143 FTSJ3 NRAS TGOLN2 ESAM SOX13 FGFR2 TDRD10 SCN1B MGST1 KIFC3 SF3A3 HOXB3 CRY2 VMA21 IER3 MIF PPP1R12A API5 ACTB RIF1 RAB3B LRRC14 FERMT3 NSUN2 CANX AARS2 DDR2 TIMP2 PTPRF CNTN4 MDM4 COPB1 FBN1 NRP2 CA5A VPS13D SMAD6 SAMHD1 MLXIP RPL8 HSPH1 HNRNPA2B1 PJA2 GPR75 USP33 LPCAT2 GOSR2 ABCC9 FOXE1 OAS2 OAZ2 PHF20L1 CCDC28B IMPDH2 TTC19 PTPN11 UQCRC1 LARS2 NACA HNRNPU KSR1 BST2 TCF25 EIF3G VAT1 THBS1 CDCP1 ALG11 PGK1 SSRP1 NFIC PABPC1 MATN2 INSIG1 SLC38A2 PPP2R5E MMP2 NT5C VPS13C NPLOC4 BTF3 MYL12A HNRNPA1 CLEC4A UBA1 GGPS1 KDR S100A6 PITRM1 RAB5IF USP22 TRABD SGSM2 SSPN CFL1 SMC1A EGLN2 HCFC1 CTBP1 VPS4A ZDBF2 IDS SERPINE1 APOE ATP6V0E1 MYL6 EIF3D HMOX2 DDB1 PCGF2 RACK1 NAA25 EIF5 H2BC5 PBRM1 PARD3 FLNC SLC3A2 C1orf87 LPP NSD3 KLF6 NUP98 STAT3 EIF3B ALDH1A3 NCAPD2 YAP1 ERRFI1 FYN TMSB4X SRSF1 MAGEC2 NAPRT HNRNPH2 COPA MAGEC3 JUN PARVB CD14 ASAP1 HORMAD1 RPL37 EDEM1 TNPO1 BAIAP2 NOTCH2 CCT2 CATSPERE ATR CABIN1 VSIG1 KPNB1 DCP2 GOLGA4 PROCA1 TGFBR1 EIF3I AHNAK CCND1 TGM2 DHX9 TRAPPC6B SYNCRIP TINAGL1 PBX3 EPB41L2 QKI TRIO FAM234A VMP1 MSRB2 ATP6V0B TECTA LARP1 SFPQ MME ALKBH7 TMEM248 TEPSIN GTPBP4 MRPL27 COL1A1 CSE1L SPARC TXN2 BRAF MGAT5 PAX8 RNF14 CCT5 SDCBP KYAT3 SRRT IER3IP1 GNG12

Column: NIHMS1980905-supplement-11.xlsx-SuppTable7_SNV_Survival_Assoc-Genes
Genes (191): DNAH2 HMCN1 FAT3 DOCK6 BRCA2 ANKRD11 PKHD1 KDF1 TNRC18 FRAS1 DROSHA TRIM72 GRM6 DNHD1 PNPLA6 ADGRV1 PRDM1 FBN3 LRRK1 PTCH1 EP300 DYNC2H1 DCHS2 APOB KIF6 JAK3 TET1 DNAH5 TP63 DISC1 AKAP12 TENM4 UBR4 CUL9 PIK3CA XIRP2 TTN TNC ANK2 RBM15 PLIN4 BRAF PLD4 APC FLNC DNAH9 NOTCH1 HECTD4 DMD CSMD3 PLEKHG2 ATM ITPR1 PRR12 RYR2 ZNF169 PRKDC MUC5B RERE CACNA1A NCAM1 PPP1R3C VPS13A IGF2R SYK ADSS1 BRCA1 LAMA2 RNF213 UTP20 ZNF217 VCAN PDZD2 EFCAB6 CHST12 GOLGB1 KIAA1217 OBSL1 DYSF ZNF496 PLXNB2 DNAH8 TG DNAH17 OR51B5 DHX15 CAND2 SLC4A10 ANK1 SEC16A TP53 MDN1 ITPR3 ALPK2 NEURL4 DYNC1H1 GATB ATR HSPG2 CSMD1 LRP1 PCDHB5 NEB CREBBP CMYA5 DOP1B KMT2A NKD2 RADIL PIKFYVE LAMA5 ZAN CUBN SPEG FAT1 UNC13D IGFN1 DSP KCNH3 FBN2 MISP MYH9 SPTBN5 DNAH3 MYO9A ABCA2 CTNNB1 C10orf71 JCAD AHNAK2 SBNO2 IGSF10 SYCP2 AKAP13 DLC1 EPHA1 GPR35 ABCA13 FBN1 ZC3H4 PELP1 MUC16 FMN1 CASR SPEN RBMXL3 AKAP9 MAP3K5 USH2A FAT2 FASN PLEC RYR1 ANK3 GLI3 DIDO1 TRIOBP OBSCN PDGFRB TERT SYNE1 KMT2D DNAH11 CDH23 HERC1 FNDC1 ZHX2 PTPN14 PTPN3 PRKD3 DST FAT4 PANK1 NRAS NALCN HGFAC SDK2 BOC OTOF FLT4 CEP170B ZNF251 CSMD2 SYNE2 RECQL4 MUC6 ETV7 YEATS2 TRPM4 PKHD1L1 WDR87

Column: NIHMS1980905-supplement-12.xlsx-SuppTable8_CNA_Survival_Assoc-Symbol
Genes (234): TP53 CBLB CARD11 CHD4 COMMD6 CREBBP ESD MAP3K1 MGA SF3B1 PGR KDM6A PABPC3 NEK3 MACF1 SETBP1 KLF12 KBTBD6 ADAMTS6 MYH11 EFNB2 CCDC122 ATR ZSWIM6 CHD9 FAT1 TUBA3C SLC30A5 MRPS31 HDAC9 OXGR1 USP6 CNOT1 THRAP3 CTNNB1 ERBB4 TMEM174 SUCLA2 ITGBL1 CRYL1 IQGAP2 POLK MIPEP EP300 FAT2 AFDN NF1 CDADC1 ASPM ATM ASXL1 SERP2 TRIO BRCA1 SLC46A3 FN1 SIAH3 ZIC2 APC HGF KAT6B MIER3 RAP2A RASA1 ZFHX3 KATNAL1 MOCS2 MAGI2 SLITRK1 FLT3 HMGCR EIF4G1 BCOR FLT1 ACACA LMO7 ABCB1 GPC6 UGGT2 LRP6 NOTCH1 CDK8 IDH1 MTAP TNFSF11 ATP7B ABCC4 BRAF ARFGEF2 FAM124A PDGFRA CUX1 PTEN PIBF1 FARP1 VPS36 MECOM PPWD1 SLC7A1 BTF3 SPTAN1 VHL ROS1 NCOR1 TRRAP WDFY2 ARID1B TET2 EBPL METTL21C RNASEH2B TMEM272 IL31RA DMRTA1 SLC15A1 COG6 TNPO1 MTIF3 CHD6 ZMYM2 CDKN2A DGKH BIVM XPO4 ENC1 PIK3CA ZNF292 OMG RCBTB1 INTS6 DCC DDR2 RNF17 DIAPH3 MSR1 ARFGEF1 ACTB FOXO1 MYC NFE2L2 ANK3 MZT1 CPB2 EGFR LRRC70 FNDC3A ERBIN GZMK MTREX PDE4D MAP3K13 SCEL AHCTF1 BAZ2B RUBCNL TGDS DZIP1 GTF2H2 STAG1 MCCC2 CD180 FBXL3 ITGA1 SVEP1 VGLL3 WNK1 NSD3 MPHOSPH8 COL1A1 RB1 PRR20A PARP4 F2R TTL PLCG2 NSD1 PLXNA1 SHISA2 SLITRK5 IL17D GNAS RNF180 DLC1 GAPT MTMR6 CHD8 ACTBL2 EZH2 TMTC4 POSTN TP53BP1 SUGT1 BPTF CASP8 SNX18 DIMT1 UFM1 SREK1IP1 MUC4 MYH10 ERCC8 RCBTB2 MET ADCY1 HMGB1 STOML3 TEX30 UBR5 PIK3C2B TEX26 DEPDC1B FBXW7 KCTD4 RPL21 DICER1 NUFIP1 GJB2 KRAS SMAD4 FRY OBI1 EPSTI1 POLR1D GPR12 CDK12 SAP18 MYH9 XRN1 PCDH8 RXFP2 EPHA4 KDR FLT4 SETDB2
